Gene lists read by software from the paper's tables and supplementary files (Rummagene). Names were converted to human gene symbols, whatever the organism studied; row order is not kept.

Genes (13): KIR2DL1, KIR2DL2, KIR2DL3, KIR2DL4, KIR2DS1, KIR2DS2, KIR2DS3, KIR2DS4, KIR2DS5, KIR3DL1, KIR3DL2, KIR3DL3, KIR3DS1
Column: gmb-36-22.nxml--Unnamed_0
Caption: HLA-CAsp80 ligand revealed an association of both combinations with a predisposition to HCV infection (**Table 1**)  Frequencies of KIR genes and profiles in controls, patients, and subsamples according their response to therapyTotalKIR2DL1KIR2DL2KIR2DL3KIR2DL4KIR2DL5KIR2DS1KIR2DS2KIR2DS3KIR2DS4KIR2DS5KIR3DS1KIR3DL1KIR3DL2KIR3DL3KIR2DL2+KIR2DS2+KIR2DS3KIR2DL2+ HLA-CAsp80KIR2DS2+ HLA-CAsp80Haplogroup A (homozygous)

Paper: PMC3615521
